Paper: PMC7360809
Gene lists read by software from the paper's tables and supplementary files (Rummagene). Names were converted to human gene symbols, whatever the organism studied; row order is not kept.

Column: fbioe-08-00804.nxml--Target_gene
Caption: 18S as a housekeeping gene. Primers (Invitrogen) used for real-time PCR are listed in **Table 1**  Primer sequences used for real-time PCR18SCOL2A1ACANCOL1A1SOX9ACTA2NOTCH1CDH2
Genes (7): COL2A1, ACAN, COL1A1, SOX9, ACTA2, CDH2, NOTCH1
